Paper: PMC6325784
Source: Rummagene, which extracts columns of genes from supplementary tables. Genes are given as human symbols even where the study used another organism, and not in the table's order.

Column: 12931_2018_Article_965.nxml--Yellow_module
Caption: correlated with other genes in that module in all datasets (see methods) [15]. Table **3**  Driver genes in preserved modules associated with lung function meta-analysis modules in the 4 datasetsABCE1ATL3CYCSGGCTMKI67IPMRPL32NUP35RIOK1TIMM17AWDR43
Genes (10): ANAPC11 ATP5MC1 ATP5MC2 MRPL23 MRPS12 NDUFA13 NDUFS3 ROMO1 SF3B5 TMEM147

Column: 12931_2018_Article_965.nxml--Brown_module
Genes (10): APEH CDK5 CHCHD10 CST3 DCAF7 GPI PLD3 PSMB2 TMEM147 TSPO

Column: 12931_2018_Article_965.nxml--Magenta_module
Genes (10): ABCE1 ATL3 CYCS GGCT MRPL32 NIFK NUP35 RIOK1 TIMM17A WDR43
